Paper: PMC7251909
Gene lists read by software from the paper's tables and supplementary files (Rummagene). Names were converted to human gene symbols, whatever the organism studied; row order is not kept.

Column: 12859_2020_Article_3471.nxml--Gene_symbol
Caption: The gene identification was done by inputting the union of 3**4**  Functions of gene productsPTPRKABCA5SEMA3EKCNU1SLC28A3
Genes (5): ABCA5, KCNU1, PTPRK, SEMA3E, SLC28A3

Column: 12859_2020_Article_3471.nxml--Gene_symbol_1
Caption: The gene identification was done by inputting the union of 3**4**  Functions of gene productsPTPRKABCA5SEMA3EKCNU1SLC28A3
Genes (31): AAAS, ABLIM1, ADRA1B, AGRP, ARHGAP26, BMPR1B, CD3E, CP, CYP7B1, EML5, ENPP5, FCRLB, FIGN, GAD2, GALNT12, GNAT3, HACE1, NEK2, NOX4, NTS, PDZK1IP1, PPEF2, PRUNE2, PSAP, RBM19, RNF180, RXRG, SAMD3, SLC35F4, SNCA, TRHR

Column: 12859_2020_Article_3471.nxml--Gene_symbol_2
Caption: The gene identification was done by inputting the union of 3**4**  Functions of gene productsPTPRKABCA5SEMA3EKCNU1SLC28A3
Genes (28): ADAMTS16, ANKRD35, CAPZB, CCDC13, CDK8, CHD1L, DTL, FGFR1, GRK5, HES1, IQSEC3, KIT, LHX2, LMX1B, LY96, NCR2, PARM1, PDE4B, PIK3C3, PPP2R5A, RAPGEF4, RCAN1, ROR2, SATB1, SECISBP2L, TBC1D14, TRPM2, WHAMM
